Paper: PMC5343944
Gene lists read by software from the paper's tables and supplementary files (Rummagene). Names were converted to human gene symbols, whatever the organism studied; row order is not kept.

Column: ijms-18-00410.nxml--Proteins
Caption: **Table 2**  Descriptive statistics of the 17 iron-related proteins measured by reverse phase protein array (RPPA) (arbitrary units) according to the tumor lesionBMP6cancerousINHAFTLFTHCD74FPNHPXHMGB1TMPRSS6MYD88JAK2SPINT1STAT3STAT3_pS727STAT5STAT5_pY694TFRC
Genes (14): MYD88 FTH1 HMGB1 INHA SLC40A1 STAT3 FTL HPX TMPRSS6 BMP6 SPINT1 TFRC CD74 JAK2
